Paper: PMC12260967
Source: Rummagene, which extracts columns of genes from supplementary tables. Genes are given as human symbols even where the study used another organism, and not in the table's order.

Column: jgo-16-03-1127-supplementary.pdf-15-ID
Genes (31): ATF6B AKR1C4 FOSB CLIC1 AHNAK LIG3 GPN3 HOMER1 MRPL51 CDK2 BATF ITM2A CXCL12 CYP27A1 IL1RN MRPL18 CRLF2 MS4A3 DBI LTBR SLC10A7 ZNF830 CALML3 ADA IL12B DCLRE1B NFYB CDK1 GPD1 AHCY RAN
